Source: Rummagene, which extracts columns of genes from supplementary tables. Genes are given as human symbols even where the study used another organism, and not in the table's order.

Genes (16): AGBL4, ARMC3, CMIP, CORIN, DPP6, ENTPD5, FBXW7, GDPD5, GPC5, HECW2, LDLRAD3, MMP16, PRKG1, RASGRF1, THSD7B, TMPRSS7
Column: JGH3-9-e70333.nxml-TABLE_1-Mapping_gene

Paper: PMC12744957
